Paper: PMC7691282
Gene lists read by software from the paper's tables and supplementary files (Rummagene). Names were converted to human gene symbols, whatever the organism studied; row order is not kept.

Column: main.nxml--Changes_in_PH
Genes (15): SMURF1, TCEAL1, DDAH1, MFN1, EGLN1, RUNX2, ATG7, ARHGEF12, ITGB3, KCNK3, PDLIM5, KCNA5, PTEN, SOD2, BMPR2
